Paper: PMC10614458
Source: Rummagene, which extracts columns of genes from supplementary tables. Genes are given as human symbols even where the study used another organism, and not in the table's order.

Column: Supplementary_material-Suppl.3-s3.xls-Table_S2-Table_S2_Genes_with_significantly_different_mutation_rates_between_primary_pancreatic_neuroendocrine_tumor_samples_and_the_metastases
Genes (21): ARID1A, DDR2, DNMT3A, DOT1L, FBXW7, GLI1, GLI3, IGF1R, KIT, KRAS, LATS2, NF1, NOTCH1, PBRM1, PRKDC, PTEN, RAF1, TERT, TP53, XPC, ZFHX3

Column: Supplementary_material-Suppl.2-s2.xls-Table_S1-Table_S1_Gene_fusions_detected_in_pancreatic_neuroendocrine_tumors
Genes (56): AKT2, APC, ARID1A, ARID1B, ATM, ATR, ATRX, AXL, BEND2, BRCA1, BRCA2, BRIP1, CDKL5, CPLANE1, CYLD, DAXX, DNAJB1, DNMT1, DNMT3A, ETV4, ETV6, EWSR1, FGFR3, FLI1, FUS, GLRA3, GSTM5, KDM5C, KDM6B, KLF2, KMT2A, MEN1, MSH6, MSI2, NOTCH1, NOTCH2, NTRK3, PHC2, PIK3CA, PLIN4, PODNL1, PTPRD, RAD51, REX1BD, RPTOR, SMARCA4, SOCS1, TCF7L2, TP53, TP53BP1, TSC2, UPF1, WDR11, XRCC1, YJEFN3, ZNF536
